Paper: PMC10114962
Source: Rummagene, which extracts columns of genes from supplementary tables. Genes are given as human symbols even where the study used another organism, and not in the table's order.

Column: TMDN_A_2171692_SM8935.docx-0-Fragment_No
Caption: Supplemental Material  Click here for additional data file
Genes (6): ATP5PF F2 F3 F5 F7 F8
